Paper: PMC4738049
Source: Rummagene, which extracts columns of genes from supplementary tables. Genes are given as human symbols even where the study used another organism, and not in the table's order.

Column: v1.xml-Table_1-PID_Genes
Genes (79): RNASEH2C, FASLG, IL7R, CFH, RORC, IKZF1, RAG2, TRAF3, RAC2, ADA, TNFRSF4, STAT2, CASP8, C3, STAT1, DNMT3B, CD40, BLM, SP110, C5, C2, NFKBIA, IL2RA, IFNGR2, MVK, RTEL1, IL10, IL10RB, IL12B, IFIH1, CXCR4, ITGAM, CD247, IRF8, TRAF3IP2, IL12RB1, IL21, STAT3, CARD14, TYK2, TAP1, STAT5B, CR2, NOD2, CARD11, TAP2, NCF4, FCGR3A, RHOH, SLC29A3, ATM, CIITA, LPIN2, PRKCD, CFB, PTPRC, TNFRSF1A, NCF2, CTLA4, ICOS, CD27, NFKB2, CARD9, FAS, NBN, LYST, IFNGR1, CASP10, CD19, RAG1, TICAM1, MALT1, MAP3K14, BCL10, IRF7, AIRE, DCLRE1B, UNG, PSMB8
